Paper: PMC13647480
Source: Rummagene, which extracts columns of genes from supplementary tables. Genes are given as human symbols even where the study used another organism, and not in the table's order.

Column: NEP-31-0-s001.docx-0-Protein
Genes (18): C1QB, C8A, C5, C9, CFH, XRCC5, C4B, C1QC, C4A, CFHR5, C8B, XRCC6, C8G, CR1, CFHR4, C6, C7, C3
